Gene lists read by software from the paper's tables and supplementary files (Rummagene). Names were converted to human gene symbols, whatever the organism studied; row order is not kept.

Genes (94): ADCYAP1R1 ADIPOQ ADIPOR1 ADIPOR2 AGT ANGPT2 BBS9 BCL2 CCL5 CD3E CD55 CHI3L1 CX3CR1 CXCL1 CXCL12 CXCL16 CXCL8 DEFA4 DEFB1 EDNRB EGF EPO ESR1 FAS FER FLT1 FURIN HAMP HAVCR2 HBEGF HMGB1 HMOX1 HSPB1 IL10 IL13 IL17A IL1B IL1RN IL20 IL4 IL6 IRAK1 IRAK3 JUN KCNH2 LBP LTA LYPD4 MAP3K1 MASP2 MBL2 MC1R MCPH1 MPO NAMPT NFE2L2 NFKB1 NFKB2 NFKBIA NFYC NOD2 NOS3 PI3 PIK3CD PNMT PPARG PROCR PRSS3 PTX3 REL RELA SERPINA3 SERPINA4 SERPINA5 SFTPB SFTPD SIK3 SOD2 SUFU SVEP1 THBD THBS1 TLR1 TLR2 TLR9 TNF TNFAIP2 TNFRSF8 TREM1 TRIM27 VEGFA WNT11 WNT16 WNT7A
Column: mmc3.xlsx-Sheet1-Gene

Genes (100): ADCYAP1R1 ADIPOQ ADIPOR1 ADIPOR2 AGT ANGPT2 BBS9 BCL2 CCL5 CD14 CD3E CD55 CHI3L1 CX3CR1 CXCL1 CXCL12 CXCL16 CXCL8 DEFA4 DEFB1 EDNRB EGF EPO ESR1 FAS FER FGB FLT1 FURIN HAMP HAVCR2 HBEGF HMGB1 HMOX1 HSPB1 IFNA1 IL10 IL13 IL17A IL1B IL1RN IL20 IL4 IL6 IRAK1 IRAK3 JUN KCNH2 LBP LTA LYPD4 MAP3K1 MASP2 MBL2 MC1R MCPH1 MPO NAMPT NFE2L2 NFKB1 NFKB2 NFKBIA NFYC NOD2 NOS3 PI3 PIK3CD PNMT PPARG PROCR PRSS3 PTX3 REL RELA SERPINA3 SERPINA4 SERPINA5 SFTPB SFTPD SIK3 SOD2 SUFU SVEP1 THBD THBS1 TLR1 TLR2 TLR9 TNF TNFAIP2 TNFRSF8 TREM1 TRIM27 VEGFA WNT11 WNT16 WNT4 WNT5B WNT7A WNT9A
Column: mmc4.xlsx-Sheet1-Gene

Paper: PMC11999069
